Paper: PMC3936752
Source: Rummagene, which extracts columns of genes from supplementary tables. Genes are given as human symbols even where the study used another organism, and not in the table's order.

Column: supp_gkt1216_nar-02549-y-2013-File008.xlsx-Primers_and_siRNAs-Unnamed_2
Caption: Supplementary Data
Genes (55): NCOR2, CDC45, GLA, SFXN2, NAV2, SLC1A1, SGCG, MAPT, SOCS3, BCAS1, GOLGA2, ESR1, PFKFB2, MED1, TRPS1, TNFRSF11B, IL20, TENM1, HDAC11, FN1, STC1, JUNB, ATP9A, TMEM26, XPO4, LIPH, TSC22D3, NOL8, FARSB, NDRG1, GREB1, CDK2, CTBP1, SERPINB1, ST6GAL1, DNMT1, TNK2, AR, MAPK1, BAG1, ARMCX6, HIPK3, IL17RB, EPHA2, ST8SIA4, RET, UBE2J1, TGFB2, SORL1, BID, CXCL12, BARD1, SEC24B, NFAT5, CCND1
